Paper: PMC5003201
Source: Rummagene, which extracts columns of genes from supplementary tables. Genes are given as human symbols even where the study used another organism, and not in the table's order.

Column: gnl-10-773.nxml--Unnamed_0
Genes (6): SFRP2, TBXT, TFPI2, NTS, NDRG4, BMP3
